Paper: PMC5496884
Gene lists read by software from the paper's tables and supplementary files (Rummagene). Names were converted to human gene symbols, whatever the organism studied; row order is not kept.

Column: 41598_2017_4832_MOESM4_ESM.xls-TableS4_mutex_result_module1-3-GeneA
Caption: of these genes co-occur with SDC2 except AGTR1 and AGTR2 (P-values < 0.01, Table **S4**)  Table S4
Genes (99): ACKR5, ADCYAP1, ADCYAP1R1, ADM, ADM2, AGRP, BDKRB1, BDKRB2, CALCA, CALCB, CALCR, CALCRL, CD93, CORT, CRH, CRHR1, CRHR2, FAP, GHRH, GHRHR, GHRL, GHSR, GP1BA, GPR135, GPR39, HCRT, HCRTR1, HCRTR2, IAPP, IL10RB, INSL3, ITGAM, ITGB2, KNG1, MC1R, MC2R, MC3R, MC4R, MC5R, MLN, MRGPRX1, MRGPRX2, NPFF, NPFFR1, NPFFR2, NPPA, NPPB, NPPC, NPR1, NPR2, NPR3, NPVF, NPY, NPY1R, NPY2R, NPY5R, OGFR, OPRD1, OPRK1, OPRM1, PDYN, PENK, PLAUR, POMC, PPY, PRLH, PRLHR, PTH, PTH1R, PTH2, PTH2R, PTHLH, PYY, RAMP1, RAMP2, RAMP3, RLN1, RLN2, RLN3, RXFP1, RXFP2, RXFP3, RXFP4, SCT, SCTR, SDC2, SDC3, SST, SSTR1, SSTR2, SSTR3, SSTR4, SSTR5, UCN, UCN2, UCN3, VIP, VIPR1, VIPR2

Column: 41598_2017_4832_MOESM4_ESM.xls-TableS4_mutex_result_module1-3-GeneB
Caption: of these genes co-occur with SDC2 except AGTR1 and AGTR2 (P-values < 0.01, Table **S4**)  Table S4
Genes (99): ACKR5, ADCYAP1, ADCYAP1R1, ADM, ADM2, AGRP, BDKRB1, BDKRB2, CALCA, CALCB, CALCR, CALCRL, CD93, CORT, CRH, CRHR1, CRHR2, FAP, GHRH, GHRHR, GHRL, GHSR, GP1BA, GPR135, GPR39, HCRT, HCRTR1, HCRTR2, IAPP, IL10RB, INSL3, ITGAM, ITGB2, KNG1, MC1R, MC2R, MC3R, MC4R, MC5R, MLN, MLNR, MRGPRX1, MRGPRX2, NPFF, NPFFR1, NPFFR2, NPPA, NPPB, NPPC, NPR1, NPR2, NPR3, NPVF, NPY, NPY1R, NPY2R, NPY5R, OGFR, OPRD1, OPRK1, OPRM1, PDYN, PENK, PLAUR, POMC, PPY, PRLH, PRLHR, PTH, PTH1R, PTH2, PTH2R, PTHLH, PYY, RAMP1, RAMP2, RAMP3, RLN1, RLN2, RLN3, RXFP1, RXFP2, RXFP3, RXFP4, SCT, SCTR, SDC3, SST, SSTR1, SSTR2, SSTR3, SSTR4, SSTR5, UCN, UCN2, UCN3, VIP, VIPR1, VIPR2

Column: 41598_2017_4832_MOESM5_ESM.xls-Sheet1-Gene
Caption: 117 predicted to be drugable and 70 to be involved in immunological processes (Table **S5**)  Table S5
Genes (118): ACKR5, ADCYAP1, ADCYAP1R1, ADM, ADM2, AGRP, AGT, AGTR1, AGTR2, BDKRB1, BDKRB2, CALCA, CALCB, CALCR, CALCRL, CD93, CORT, CRH, CRHR1, CRHR2, DPP4, FAP, GHRH, GHRHR, GHRL, GHSR, GIP, GIPR, GP1BA, GPR135, GPR39, HCRT, HCRTR1, HCRTR2, IAPP, IGF1, IGF1R, IGF2, IGF2R, IL10RB, INS, INSL3, INSR, ITGAM, ITGB2, KNG1, LEP, LEPR, LRP2, MAS1, MC1R, MC2R, MC3R, MC4R, MC5R, MLN, MLNR, MRGPRX1, MRGPRX2, NAMPT, NPFF, NPFFR1, NPFFR2, NPPA, NPPB, NPPC, NPR1, NPR2, NPR3, NPVF, NPY, NPY1R, NPY2R, NPY4R, NPY5R, OGFR, OPRD1, OPRK1, OPRM1, PDYN, PENK, PLAUR, POMC, PPY, PRLH, PRLHR, PTH, PTH1R, PTH2, PTH2R, PTHLH, PYY, RAMP1, RAMP2, RAMP3, RLN1, RLN2, RLN3, RXFP1, RXFP2, RXFP3, RXFP4, SCT, SCTR, SDC2, SDC3, SST, SSTR1, SSTR2, SSTR3, SSTR4, SSTR5, UCN, UCN2, UCN3, VIP, VIPR1, VIPR2

Column: 41598_2017_4832_MOESM3_ESM.xls-NP_receptor-Neuropeptide
Caption: resulted in a dataset containing 93 neuropeptides and 133 receptor genes in human (Table **S3**)  Table S3
Genes (93): ADCYAP1, ADIPOQ, ADM, ADM2, AGRP, AGT, APLN, AVP, CALCA, CALCB, CCK, CGA, CORT, CRH, CSH2, CSHL1, DKK1, DKK2, EDN1, EDN2, EDN3, GAL, GALP, GAST, GCG, GH2, GHRH, GHRL, GIP, GNRH1, GNRH2, GPHA2, GRP, HCRT, IAPP, IGF1, IGF2, INS, INSL3, KISS1, KNG1, LEP, LHB, MLN, NAMPT, NMB, NMS, NMU, NPB, NPFF, NPPA, NPPB, NPPC, NPS, NPVF, NPW, NPY, NTS, NUCB2, NXPH1, NXPH2, NXPH3, OXT, PDYN, PENK, PMCH, PNOC, POMC, PPY, PRL, PRLH, PROK1, PROK2, PTH, PTH2, PTHLH, PYY, QRFP, RLN1, RLN2, RLN3, SCT, SST, TAC1, TAC3, TAC4, TRH, UCN, UCN2, UCN3, UTS2, UTS2B, VIP

Column: 41598_2017_4832_MOESM3_ESM.xls-NP_receptor-Receptor
Caption: resulted in a dataset containing 93 neuropeptides and 133 receptor genes in human (Table **S3**)  Table S3
Genes (133): ACKR5, ADCYAP1R1, ADGRL4, ADIPOR1, ADIPOR2, AGTR1, AGTR2, APLNR, AVPR1A, AVPR1B, AVPR2, BDKRB1, BDKRB2, BRS3, CALCR, CALCRL, CCKAR, CCKBR, CD93, CRHR1, CRHR2, DPP4, EDNRA, EDNRB, ERAP1, FAP, FSHR, GALR1, GALR2, GALR3, GCGR, GHR, GHRHR, GHSR, GIPR, GLP1R, GLP2R, GNRHR, GP1BA, GPR135, GPR151, GPR39, GRPR, HCRTR1, HCRTR2, IGF1R, IGF2R, IL10RB, INSR, ITGAM, ITGB2, KEL, KISS1R, KREMEN1, KREMEN2, LEPR, LHCGR, LRP2, LRP5, LRP6, MAS1, MC1R, MC2R, MC3R, MC4R, MC5R, MCHR1, MCHR2, MLNR, MMP24, MRGPRX1, MRGPRX2, NGFR, NMBR, NMUR1, NMUR2, NPBWR1, NPBWR2, NPFFR1, NPFFR2, NPR1, NPR2, NPR3, NPSR1, NPY1R, NPY2R, NPY4R, NPY5R, NRXN1, NRXN2, NRXN3, NTSR1, NTSR2, OGFR, OPRD1, OPRK1, OPRL1, OPRM1, OXTR, P2RY14, PLAUR, PRLHR, PRLR, PROKR1, PROKR2, PTH1R, PTH2R, QRFPR, RAMP1, RAMP2, RAMP3, RXFP1, RXFP2, RXFP3, RXFP4, SCTR, SDC2, SDC3, SIRPA, SORT1, SSTR1, SSTR2, SSTR3, SSTR4, SSTR5, TACR1, TACR2, TACR3, TRHR, TSHR, UTS2R, VIPR1, VIPR2

Column: 41598_2017_4832_MOESM6_ESM.xls-NP_exp_clust-Unnamed_0
Caption: The majority of clusters are highly specific to one or two cancer types (Table **S2**)  Table S2
Genes (114): ACBD7, ADCYAP1, ADIPOQ, ADM, ADM2, AGRP, AGT, APLN, AVP, CALCA, CALCB, CARTPT, CBLN1, CBLN2, CBLN3, CBLN4, CCK, CGA, CGB2, CHGA, CHGB, CORT, CRH, CSH2, CSHL1, DBI, DKK1, DKK2, DKK3, EDN1, EDN2, EDN3, GAL, GALP, GAST, GCG, GH2, GHRH, GHRL, GIP, GNRH1, GNRH2, GPHA2, GPHB5, GRP, HCRT, IAPP, IGF1, IGF2, INS, INSL3, KISS1, KNG1, LEP, LHB, MLN, NMB, NMS, NMU, NPB, NPFF, NPPA, NPPB, NPPC, NPS, NPVF, NPW, NPY, NTS, NUCB1, NUCB2, NXPH1, NXPH2, NXPH3, NXPH4, OXT, PCSK1N, PDYN, PENK, PMCH, PNOC, POMC, PPY, PRL, PRLH, PROK1, PROK2, PTH, PTH2, PTHLH, PYY, QRFP, RETN, RETNLB, RLN1, RLN2, RLN3, SCG2, SCG3, SCG5, SCT, SERPINI2, SST, TAC1, TAC3, TAC4, TRH, UBL5, UCN, UCN2, UCN3, UTS2, VGF, VIP

Column: 41598_2017_4832_MOESM2_ESM.xls-Human_NPs-Gene_Symbol
Caption: data integration (see methods). We identified 127 human genes that encode neuropeptide precursors (Table **S1**)  Table S1
Genes (125): ACBD7, ADCYAP1, ADIPOQ, ADM, ADM2, AGRP, AGT, APLN, AVP, CALCA, CALCB, CARTPT, CBLN1, CBLN2, CBLN3, CBLN4, CCK, CENPS-CORT, CGA, CGB2, CHGA, CHGB, CORT, CRH, CSH2, CSHL1, DBI, DKK1, DKK2, DKK3, EDN1, EDN2, EDN3, GAL, GALP, GAST, GCG, GH2, GHRH, GHRL, GIP, GNRH1, GNRH2, GPHA2, GPHB5, GRP, HCRT, IAPP, IGF1, IGF2, INS, INSL3, KISS1, KNG1, LEP, LHB, MLN, NAMPT, NICOL1, NMB, NMS, NMU, NPB, NPFF, NPPA, NPPB, NPPC, NPS, NPVF, NPW, NPY, NTS, NUCB1, NUCB2, NXPE1, NXPE2, NXPE3, NXPH1, NXPH2, NXPH3, NXPH4, OXT, PCSK1N, PDYN, PENK, PMCH, PNOC, POMC, PPY, PRL, PRLH, PROK1, PROK2, PTH, PTH2, PTHLH, PYY, QRFP, RETN, RETNLB, RLN1, RLN2, RLN3, SCG2, SCG3, SCG5, SCT, SERPINA11, SERPINA12, SERPINA6, SERPINI2, SPX, SST, TAC1, TAC3, TAC4, TRH, UBL5, UCN, UCN2, UCN3, UTS2, UTS2B, VGF, VIP
